Paper: PMC6488050
Gene lists read by software from the paper's tables and supplementary files (Rummagene). Names were converted to human gene symbols, whatever the organism studied; row order is not kept.

Column: pone.0208567.s002.xlsx-Sheet1-Unnamed_0
Caption: using miRbase, and the top 10 target genes of the miRNA were extracted (see **S2 Table**)  Top 10 predicted target genes of miRNAs extracted in the present study.(XLSX)  Click here for additional data file
Genes (8): DENND6A AGFG1 ERCC6 KLHL24 EEA1 CDK19 CPNE8 PRP4K

Column: pone.0208567.s002.xlsx-Sheet1-Unnamed_1
Genes (8): RNFT2 TMEM164 N4BP1 NTRK2 SEZ6L TNRC6A FKBP1A PTPRE

Column: pone.0208567.s002.xlsx-Sheet1-Unnamed_2
Genes (10): GCSAM USP32 ATG3 KIFBP BCOR EIF3A VPS50 SS18L1 LRRTM2 MAPK8

Column: pone.0208567.s002.xlsx-Sheet1-Unnamed_3
Genes (10): SNRPD1 PHF20L1 ARHGAP5 CADM1 CTDSPL2 PIK3R1 ARID4B BTAF1 ABHD17B SLC10A7
